Gene lists read by software from the paper's tables and supplementary files (Rummagene). Names were converted to human gene symbols, whatever the organism studied; row order is not kept.

Genes (63): ADRA2A, AGBL4, ANKK1, ANKS1B, CDNF, CHRM5, CHRNA3, CHRNA4, CHRNA5, CHRNA6, CHRNB2, CHRNB3, CNTFR, COMT, CRH, CSNK1E, CTNNA2, DBH, DCC, DDC, DLG2, DRD1, DRD2, DRD3, DRD4, DRD5, FAAH, FAT3, FIGNL1, GABBR2, GALR1, GHRL, GHSR, GLP1R, GRB10, GRIK1, HTR1A, HTR1B, HTR1E, HTR2A, IKZF1, KTN1, LEPR, MAOA, MAP3K4, MC4R, NCAM1, NGFR, NTF3, NTRK2, NTRK3, OPRD1, OPRM1, PIP4K2A, PPP1R1B, SLC18A2, SLC6A3, SLC6A4, SPR, TH, TPH2, TSPOAP1, TTC12
Column: genes-15-00109.nxml-Table_2-No

Paper: PMC10815084
